Source: Rummagene, which extracts columns of genes from supplementary tables. Genes are given as human symbols even where the study used another organism, and not in the table's order.

Genes (14): DAZ1, DAZ2, DAZ3, DAZ4, EWSR1, FUS, MATR3, PABPN1, PRPF8, RBM10, RBM20, RBM28, SART3, TARDBP
Column: 12864_2014_6891_MOESM10_ESM.pdf-0-Ensembl_ID
Caption: 14 of these RNA-binding proteins linked with Mendelian diseases contain RRM domain (Additional file **10**)  Additional file 10: Is a table listing the 14 human RRM-containing gene products with implications in Mendelian diseases. (PDF 51 KB)

Paper: PMC4367854
